Source: Rummagene, which extracts columns of genes from supplementary tables. Genes are given as human symbols even where the study used another organism, and not in the table's order.

Genes (8): APC, BRAF, FGFR1, KRAS, PIK3CA, PTEN, RB1, TP53
Column: 12920_2017_303_MOESM9_ESM.tsv--Gene1
Caption: a mutually exclusive manner. Additional files 2, 3, 4, 5, 6, 7, 8 and **9**  Correlation coefficients and measures of significance for each gene pair in our pan-cancer analysis. (TSV 24 kb)

Genes (8): BRAF, FGFR1, KRAS, PIK3CA, PTEN, RB1, TP53, VHL
Column: 12920_2017_303_MOESM9_ESM.tsv--Gene2
Caption: a mutually exclusive manner. Additional files 2, 3, 4, 5, 6, 7, 8 and **9**  Correlation coefficients and measures of significance for each gene pair in our pan-cancer analysis. (TSV 24 kb)

Genes (6): AKT1, BIRC5, ERBB2, FGFR1, PIK3CA, PTEN
Column: 12920_2017_303_MOESM3_ESM.tsv--Gene1
Caption: be mutated at least ten times in a mutually exclusive manner. Additional files 2, **3**  Correlation coefficients and measures of significance for each gene pair in our analysis of breast carcinoma. (TSV 13 kb)

Genes (6): BIRC5, ERBB2, FGFR1, PIK3CA, PTEN, TP53
Column: 12920_2017_303_MOESM3_ESM.tsv--Gene2

Paper: PMC5763295
